Paper: PMC5517040 (part 24 of 40)
Gene lists read by software from the paper's tables and supplementary files (Rummagene). Names were converted to human gene symbols, whatever the organism studied; row order is not kept.

Column: pcbi.1005633.s012.xlsx-Table_S10-Unnamed_92
Caption: There are 82 stage III samples (Table 1), from which 82 sDNBs were identified (**S10 Table**)  The genes of sDNB of every sample in stage III for THCA.(XLSX)  Click here for additional data file
Genes (55): QSOX1, PLA2G2E, FXYD3, SAMD4A, VSTM2L, ALDH3B2, CDKN2A, PNPLA5, ELFN2, CITED1, TMPRSS11F, ASPHD1, KLK7, GALNT5, SLC60A1, SCN1B, NPW, RASD2, SLC35F3, C2CD4A, CTXN1, PLPP4, SCIN, SLC7A4, HPCAL4, PDE5A, RAET1E, NT5C1A, LAMB3, ETV4, KRT15, CXCL14, ADGRF4, PRSS1, OR4D10, ESPN, HES2, IFNA1, SEC14L4, AZU1, STAC, GJB4, CSF2, FOXI2, CST2, GOLT1A, BNIP5, ARX, LAD1, CYP1B1, ARHGAP36, PCSK1N, MMP10, TMEM184A, COMP

Column: pcbi.1005633.s012.xlsx-Table_S10-Unnamed_93
Caption: There are 82 stage III samples (Table 1), from which 82 sDNBs were identified (**S10 Table**)  The genes of sDNB of every sample in stage III for THCA.(XLSX)  Click here for additional data file
Genes (58): AHNAK2, CST6, TAFA2, TMEM184A, S100A6, ARSL, IGFL1, SFTPA2, FUT3, NOX4, NECTIN4, GOLT1A, CACNG4, LGALS13, CEACAM6, OLAH, SLC45A2, TCN1, SRCIN1, DRGX, NPTX2, TMEM132D, PAQR6, PDZK1IP1, PRR15, PRSS1, KLHDC8A, TSC22D1, ERICH3, SPINK7, HMGA2, RNASE7, NGEF, DEGS2, FAM184B, FRMD5, PSG9, SULT2A1, KLK7, ACBD7, MRC2, MSMB, CLCA2, MFGE8, PSG3, GALNT5, C2CD4A, RXRG, DCBLD2, MAP1A, INAVA, RDH5, TMPRSS6, RXFP3, PRSS3, AWAT2, TMEM40, KISS1R

Column: pcbi.1005633.s012.xlsx-Table_S10-Unnamed_94
Caption: There are 82 stage III samples (Table 1), from which 82 sDNBs were identified (**S10 Table**)  The genes of sDNB of every sample in stage III for THCA.(XLSX)  Click here for additional data file
Genes (58): KLK6, RXRG, RDH5, GALNT7, DRP2, PCDH20, HCN2, MYH13, KCNQ3, LRP4, TESC, HRH1, CALR3, LIPH, CD164L2, FUT3, AQP6, GABRA6, CAMK2N1, SAMD11, PLA2G2E, PROS1, EVA1A, KCP, WNT7A, KCNJ3, POSTN, RAET1E, TMEM79, SYN1, MANEAL, C1orf115, KLK9, KLK12, ITGA11, FOXA1, KRT16, TMT1B, PRSS3, COL13A1, LPAR5, MET, CACNG4, LAD1, KIAA1549L, SHC3, CSF2, BEAN1, EPHA10, PERP, KLK10, TMEM98, XKRX, IGFL2, PRELID3A, RASD1, INSM2, COL10A1

Column: pcbi.1005633.s012.xlsx-Table_S10-Unnamed_95
Caption: There are 82 stage III samples (Table 1), from which 82 sDNBs were identified (**S10 Table**)  The genes of sDNB of every sample in stage III for THCA.(XLSX)  Click here for additional data file
Genes (57): ACBD7, KIRREL3, OLAH, LY6G6C, RXRG, TMPRSS4, ARHGAP36, CDSN, SERPINB7, LPAR5, GRIA2, TMEM215, SLC27A6, RDH5, GATA5, MYF5, CCNA1, DPP4, IGFL1, HLA-G, FUT2, POSTN, MMP14, TRPC5, CYP1B1, CYP4F3, NGEF, SPINT1, KLK11, KCNQ3, TPD52L1, COL3A1, UNC5CL, SFTPB, REN, ADAMTS9, IGSF1, UNC5B, TRIM29, KLK6, HCN2, MLXIPL, DRAXIN, PTPRH, CHI3L1, PTPRT, SSX1, B3GNT6, DMBX1, F2RL2, SYT1, SYN1, OR4D10, MET, B3GNT8, ETV4, PHYHIP

Column: pcbi.1005633.s012.xlsx-Table_S10-Unnamed_96
Caption: There are 82 stage III samples (Table 1), from which 82 sDNBs were identified (**S10 Table**)  The genes of sDNB of every sample in stage III for THCA.(XLSX)  Click here for additional data file
Genes (58): SPRR2D, QPCT, KLHDC8A, MAMLD1, ACBD7, SP8, PCSK9, MUC21, PSG6, SLC7A4, SIGLEC6, TENM1, NGEF, INAVA, PLEKHN1, PLA2G2E, PSG3, PTPRU, LAMB3, ZAR1, NRP2, HCN4, MROH6, GRB7, CFTR, NLRP10, CDH6, EGFL6, KIRREL3, MET, DMBX1, ATP11A, GABRB2, HPCAL4, PLA2G12B, MISP, PRSS1, CITED1, GAP43, PPEF1, PRR15, FAM178B, GLDN, STRA6, PLPP4, DSC3, PPL, GPR37, CBY2, TMPRSS6, TESC, UNC5CL, HRK, ZCCHC12, C4orf17, SLITRK6, TACSTD2, ALDH3B1

Column: pcbi.1005633.s012.xlsx-Table_S10-Unnamed_97
Caption: There are 82 stage III samples (Table 1), from which 82 sDNBs were identified (**S10 Table**)  The genes of sDNB of every sample in stage III for THCA.(XLSX)  Click here for additional data file
Genes (58): CMYA5, PNPLA5, WNT10A, MMP11, RGS11, IGFBP6, TRIM29, HOXD1, TP63, CDKN2B, P3H3, HCAR2, EPHX3, SEZ6L2, SLIT1, WIF1, GJB3, HPCAL4, CAPN8, TYRO3, LHFPL4, ZCCHC12, TMEM100, NUDT11, KLK12, IL1RAP, LRP4, CNTN6, OR5A1, TENM1, COL8A2, CA7, SAA4, SPOCD1, NECTIN1, TPRG1, ALDH3B1, MET, QPCT, OR4D10, TMEM132D, TMPRSS4, BEAN1, TLCD3B, FRMD5, SMR3B, RTL4, CPA3, SYTL5, CTRC, EVA1A, C11orf86, PSG1, STAC, SLC28A3, GALE, SERPINA1, MXRA8

Column: pcbi.1005633.s012.xlsx-Table_S10-Unnamed_98
Caption: There are 82 stage III samples (Table 1), from which 82 sDNBs were identified (**S10 Table**)  The genes of sDNB of every sample in stage III for THCA.(XLSX)  Click here for additional data file
Genes (57): SLC52A1, CAMK2N1, LAMB3, PNPLA5, BAIAP3, TGFA, PSG9, TESC, HOXD1, UNC5CL, RETN, ALOX12B, LPAR5, DSC3, PRR32, RDH5, SOX11, CD177, RXRG, SAMD11, CLDN2, COL11A1, TACSTD2, KRT75, MUC21, SCN1B, FUT3, MET, GALE, C1QL1, PRRT1, MCEMP1, IGSF1, CNFN, AHSG, TMPRSS4, C2CD4A, GABRB2, REN, CA7, NGEF, OR4D10, MMP3, CSF2, SLC11A1, BCL2L1, CAPN8, ALDH3B1, CXCL17, IGFL3, SAA4, SPACDR, CXCL5, SYT12, FAM178B, ESPN, POSTN

Column: pcbi.1005633.s012.xlsx-Table_S10-Unnamed_99
Caption: There are 82 stage III samples (Table 1), from which 82 sDNBs were identified (**S10 Table**)  The genes of sDNB of every sample in stage III for THCA.(XLSX)  Click here for additional data file
Genes (57): KCNJ2, BEAN1, CLDN2, EPHA10, IGSF1, MATN3, ADORA2B, GAP43, GJB3, HMGA2, TMEM59L, ETV5, HOXB5, ACOT12, QSOX1, SPOCK3, MGAT3, IGFL3, CDH2, CST5, PASK, ALDH3B2, RDH5, EREG, PNPLA5, TACSTD2, PLA2G2E, TMEM184A, MUC21, CEACAM8, STAC, GRB7, PSG4, PDE5A, CEMIP, KRTAP11-1, PRSS3, BAIAP3, ALOX5, KRT6B, OLAH, LCN2, PRSS23, IL36RN, DCSTAMP, DPPA5, LEMD1, LRP4, PPP2R2C, COL10A1, ELFN2, LAD1, TINCR, EGFL6, NOX4, GOLT1A, KLHDC8A

Column: pcbi.1005633.s012.xlsx-Table_S10-Unnamed_100
Caption: There are 82 stage III samples (Table 1), from which 82 sDNBs were identified (**S10 Table**)  The genes of sDNB of every sample in stage III for THCA.(XLSX)  Click here for additional data file
Genes (58): KLK6, KRT15, DMD, CLDN2, NGEF, TM7SF3, SMTNL2, AZU1, MET, EXTL1, CATSPER1, CRLF2, CABYR, FAM178B, TMEM130, FBXW10B, PAX9, CLDN10, PITX2, RAB34, SLC18A2, LCN10, SEZ6L2, GJB4, GGCT, CST6, KCP, PCDHA1, SULT4A1, HS6ST2, IGSF1, ENTPD1, PADI1, COMP, MMP11, STAC, SPRR3, LOX, TMT1B, C11orf86, NPBWR1, B3GNT3, HPCAL4, GRHL3, GABRA6, FAXC, KRT79, PRR15, COL11A1, CLPSL1, SLC7A4, ANO6, JPH3, PSG1, PCDHGC5, DTX4, RYR1, EPHA10

Column: pcbi.1005633.s012.xlsx-Table_S10-Unnamed_101
Caption: There are 82 stage III samples (Table 1), from which 82 sDNBs were identified (**S10 Table**)  The genes of sDNB of every sample in stage III for THCA.(XLSX)  Click here for additional data file
Genes (59): TMEM92, ANKRD30B, GRHL3, NRP2, GPT, CPT1C, RAB3B, ITGB4, WNT7A, EPHA10, IL1RAPL2, LGALS3, ENPP3, TMEM130, CTHRC1, LRATD1, BRINP2, PRTN3, TINCR, INAVA, STAC, BCL2L1, MXRA8, ZNF560, SLC6A14, SLC6A1, CXCL14, CHST6, PLA2G10, FAM178B, TMPRSS4, C11orf86, CELF4, OSGIN1, SIGLEC15, PLEKHN1, AQP6, TMPRSS6, TRNP1, SACK1A, RDH5, MFGE8, LAD1, PCDHA1, RETN, GALE, MDK, GPR87, AHNAK2, PSG1, KRT19, PSG8, LRP4, FXYD3, HP, OR4D10, KRT17, CORIN, NPBWR1

Column: pcbi.1005633.s012.xlsx-Table_S10-Unnamed_102
Caption: There are 82 stage III samples (Table 1), from which 82 sDNBs were identified (**S10 Table**)  The genes of sDNB of every sample in stage III for THCA.(XLSX)  Click here for additional data file
Genes (55): ARMCX3, GAP43, IL36RN, CD164L2, PLPP4, CST5, DHDH, CDH6, BEAN1, CELF4, ACSM3, CDSN, GRM4, RTBDN, SLIT1, INAVA, IL1RAP, C1QTNF12, HPCAL4, PDZK1IP1, PSG6, SLC34A2, LAD1, PLXNB3, PRMT8, CHST6, EPHA10, RNF183, BARX1, CRHR2, GGCT, HOXA11, RBFOX1, PNPLA5, SACK1A, SIGLEC6, CDKN2B, TINCR, LHFPL7, PLEKHN1, MET, SRPX2, PHYHIP, PRAC1, RXRG, MBOAT7, FSTL4, SCEL, CST1, RTL4, C1orf115, VGLL1, MMP11, HMGA2, SLC35F1

Column: pcbi.1005633.s012.xlsx-Table_S10-Unnamed_103
Caption: There are 82 stage III samples (Table 1), from which 82 sDNBs were identified (**S10 Table**)  The genes of sDNB of every sample in stage III for THCA.(XLSX)  Click here for additional data file
Genes (56): MATN3, RASD2, KCNQ3, CRH, FAXC, CDH20, SYTL5, H4C8, CSF2, LOX, CORO2A, S100A5, EPS8, GLT1D1, SRD5A2, PSG1, CITED1, TMEM213, RXRG, PPP1R1B, SYT12, ASPNAT, NECTIN1, LAD1, NPC2, PRR15, SERPINA1, CAMK2N2, ACBD7, TMEM184A, MMP1, CALB2, IGFL1, TMPRSS4, GOLT1A, VGLL1, PSG8, SFTA2, FGF19, GRM4, SEZ6L2, OR2G6, TRIM54, DNASE1L2, TIMP1, CDH6, EVA1A, QSOX1, DHRS3, HCN4, APLP1, C11orf86, TENM1, DRAM1, GPR37, LRP4

Column: pcbi.1005633.s012.xlsx-Table_S10-Unnamed_104
Caption: There are 82 stage III samples (Table 1), from which 82 sDNBs were identified (**S10 Table**)  The genes of sDNB of every sample in stage III for THCA.(XLSX)  Click here for additional data file
Genes (57): PAX7, KLK6, DRAXIN, QPCT, AGRP, HOXD1, GPR37, ETV4, OR4D10, IL1RAP, GABRB2, RNF183, FAM178B, SFTPB, PLPPR1, ADAMTS18, FRMD5, PLCD3, KISS1, B3GAT1, PRSS3, NRIP1, NECTIN4, MROH6, KRT15, LCN2, TMEM184A, PLA2G10, KPRP, SMIM24, CGB5, RAB27B, EPS8, PSG1, COL5A1, C8B, ESPN, DHDH, ICAM5, LRP4, ARMCX3, CSF2, FAXC, GJB4, HLA-G, PDZRN4, SERINC2, TMT1B, TENM1, ST6GALNAC5, IFNA13, GALE, GAP43, MCEMP1, NGEF, UBE2QL1, SYTL5

Column: pcbi.1005633.s012.xlsx-Table_S10-Unnamed_105
Caption: There are 82 stage III samples (Table 1), from which 82 sDNBs were identified (**S10 Table**)  The genes of sDNB of every sample in stage III for THCA.(XLSX)  Click here for additional data file
Genes (57): PRR15, DMBX1, ADAMTS14, LMOD2, ENTPD2, CA7, NYAP2, GJB3, SFTPB, OR4D10, PHACTR3, PCDHB2, TAFA2, ACTBL2, LIPH, C1orf115, ENTPD1, DCSTAMP, TM7SF3, INSL6, RSPO1, AMIGO2, HAPLN1, LGALS3, EPS8, GALE, MMP11, FUT9, HPCAL4, LRRN4, INAVA, ITGB1, RAMP1, FGA, ESPN, KLK7, POSTN, PDLIM4, FXYD3, SMIM24, CITED1, TMEM79, DPP4, C6orf15, LAD1, KLHDC8A, SYN1, MS4A15, GABRA6, TRIM36, ZCCHC12, CBLN1, TCIM, LAMC2, CDKN2B, DRP2, UNC5CL

Column: pcbi.1005633.s012.xlsx-Table_S10-Unnamed_106
Caption: There are 82 stage III samples (Table 1), from which 82 sDNBs were identified (**S10 Table**)  The genes of sDNB of every sample in stage III for THCA.(XLSX)  Click here for additional data file
Genes (56): TMT1B, MAGEA6, CRLF1, RXRG, NFATC4, GALNTL6, PDE5A, ZCCHC12, B3GNT3, ST3GAL5, FXYD3, RASD2, GALNT5, TCN1, CC2D2B, IL36RN, SYT12, SERPINA1, GOLT1A, ASTN1, PCDH20, SPP1, RTL4, KLHDC8A, AHNAK2, PDCL2, STRA6, LAD1, SLITRK4, KRT78, PRSS1, EPHA10, H2AC25, MET, HCN4, PNPLA5, MUC21, PNP, ADGRF4, GABRB2, SLC6A14, PLCD3, DHDH, KLK10, RHOV, SRCIN1, PLPPR3, FCER1G, NPC2, SPRR1B, CDH6, PRMT8, LIPH, PRSS23, MMP16, SYTL5

Column: pcbi.1005633.s012.xlsx-Table_S10-Unnamed_107
Caption: There are 82 stage III samples (Table 1), from which 82 sDNBs were identified (**S10 Table**)  The genes of sDNB of every sample in stage III for THCA.(XLSX)  Click here for additional data file
Genes (58): TRIM36, MTCL3, WIF1, COL11A1, SPAG11A, SPINT1, NYAP2, CA7, GJA4, ABTB2, SLC30A3, PLEKHN1, GABRB2, MEPE, TCN1, ADORA1, FRMD3, C11orf86, KISS1, ACTBL2, ARHGEF37, B3GNT3, ALDH3B2, INF2, CTXN1, GJB4, COL13A1, CSF2, CBLN1, FRMD5, ASPHD1, CPNE4, PTPRT, PHYHIP, CDH9, STAC2, SPTBN2, DCSTAMP, CST5, CXCL17, CHRDL2, RXRG, MDFI, SFTPA2, FUT9, CDH3, SPOCD1, MET, AHNAK2, MATN3, CRCT1, ETNK2, MANEAL, THEM5, KLK10, MFAP2, LOX, ABCC11

Column: pcbi.1005633.s012.xlsx-Table_S10-Unnamed_108
Caption: There are 82 stage III samples (Table 1), from which 82 sDNBs were identified (**S10 Table**)  The genes of sDNB of every sample in stage III for THCA.(XLSX)  Click here for additional data file
Genes (58): B3GNT8, ADGRF4, SLC22A8, INSM2, ICAM5, CCNA1, LAMB3, IFNL2, PLA2G10, ETV4, COL13A1, KLK6, ENTPD1, PSG8, SPRR3, MYBPHL, RAET1G, CSF2, PLD3, EPS8, CRLF2, ITIH2, SDK1, PTCHD4, FIBCD1, PDLIM4, GRHL3, ADORA1, PLCD3, GNLY, CAMK2A, TMPRSS6, SPINT1, CAPN8, STRA6, CATSPER1, PODNL1, PRELID3A, TPSD1, PRSS1, LRRK2, IFNA13, LPL, SULT4A1, KCNK16, AWAT2, ENTPD2, ADCY8, PDZD7, CALML5, DSG3, CYP26A1, CD70, TMEM163, KLK12, EPHA10, ABTB2, GOLT1A

Column: pcbi.1005633.s012.xlsx-Table_S10-Unnamed_109
Caption: There are 82 stage III samples (Table 1), from which 82 sDNBs were identified (**S10 Table**)  The genes of sDNB of every sample in stage III for THCA.(XLSX)  Click here for additional data file
Genes (55): STAC, AKR1B15, CD164L2, OR5A1, NPTXR, IGFBP2, GRM4, SMIM24, SCEL, TRIM29, QPCT, CLU, RXRG, PPL, LRP4, GLT1D1, CSMD1, DTX4, ADCY8, PRR32, SPRR2D, INAVA, SLC7A4, ELFN2, ITGA3, TMEM278, MRC2, APCDD1L, FETUB, RTL4, SHROOM4, CITED1, PLCD3, EPHA10, CRYBG2, KRT27, RYR1, PDZRN4, CYP2S1, TMT1B, RAET1E, NT5E, TMEM40, ESR1, PCSK1N, CD177, ASPHD1, LCE3D, HAPLN1, GALE, B3GNT3, SLIT1, DMBX1, ARHGDIG, PROS1

Column: pcbi.1005633.s012.xlsx-Table_S10-Unnamed_110
Caption: There are 82 stage III samples (Table 1), from which 82 sDNBs were identified (**S10 Table**)  The genes of sDNB of every sample in stage III for THCA.(XLSX)  Click here for additional data file
Genes (55): FUT3, MEGF10, FAXC, MMP11, KCP, NID1, GAP43, PLEKHN1, LRP4, MMP1, GPR68, BIRC7, SLC7A11, MS4A15, BNC1, TGFA, CXCL6, ALPP, NECTIN4, RXRG, MET, LEMD1, KLK7, GALNT5, PPL, TRPV6, MTCL3, HS3ST6, TMPRSS4, TNFSF18, CXCL1, PTCHD4, SYT1, MUC21, PRR32, ATP6V0A4, NRP2, KLK6, PSG1, SERPINB3, SPOCK1, CST2, BRINP2, RASD2, CSF2, GJB4, LPAR5, FN1, LRRN4, VTCN1, NGFR, GJB3, CEACAM6, ADAMTS9, KLHDC8A

Column: pcbi.1005633.s012.xlsx-Table_S10-Unnamed_111
Caption: There are 82 stage III samples (Table 1), from which 82 sDNBs were identified (**S10 Table**)  The genes of sDNB of every sample in stage III for THCA.(XLSX)  Click here for additional data file
Genes (57): CYP26A1, VGLL1, NOX4, RSPO1, LRP4, XPR1, STRA6, MMP8, ELFN2, TEX35, KLK7, TRIM29, GDF15, PDE4C, B3GNT6, GGCT, PPP1R1B, TMEM130, UCN2, POSTN, QPCT, COL7A1, WNT7A, RTL4, PNMT, MMP13, SPINT1, CXCL5, BCL2L1, SAA4, OR4D10, SOX11, HS6ST2, MSMB, CGB8, GRHL3, CACNG4, GOLT1A, RUNDC3A, CDKN2A, SLC34A2, PRND, AKR1C1, PHYHIP, AP1S1, PRR15, SCEL, DTX4, CXCL8, FAM178B, NGEF, GJB3, SEZ6L2, GAP43, GABRB2, GABBR2, ABTB2

Column: pcbi.1005633.s012.xlsx-Table_S10-Unnamed_112
Caption: There are 82 stage III samples (Table 1), from which 82 sDNBs were identified (**S10 Table**)  The genes of sDNB of every sample in stage III for THCA.(XLSX)  Click here for additional data file
Genes (54): PLCD3, SPTBN2, NOX4, TMEM184A, PRLHR, EPPK1, HAPLN1, LIPH, PNPLA5, BAIAP3, ALDH3B2, UPK2, PDZK1IP1, CCR3, CRYBG2, GRM4, BEAN1, MSMB, SYT12, SHISA6, CSF2, CYP26A1, KLHDC8A, NECTIN4, LRP4, ITGA2, LINGO1, ADGRF4, TMPRSS4, PRSS54, SLC45A2, KISS1, LCN6, PIWIL1, SYTL5, TGM1, SLC18A3, TMEM92, TMEM79, NGEF, PCDH20, ADRB3, ALDH3B1, GRB7, ENTPD8, SLC6A20, SLIT1, LTBP1, ULBP2, CTSC, ADAMTS9, SLC12A1, DSC3, SLC6A14

Column: pcbi.1005633.s012.xlsx-Table_S10-Unnamed_113
Caption: There are 82 stage III samples (Table 1), from which 82 sDNBs were identified (**S10 Table**)  The genes of sDNB of every sample in stage III for THCA.(XLSX)  Click here for additional data file
Genes (52): CDH3, SP8, SCN8A, PDLIM4, REN, PPL, CATSPER1, COL22A1, LRATD1, DACH2, PDZK1IP1, SHROOM4, RGS4, AQP5, MCEMP1, NGEF, MAMLD1, IL31RA, SLC60A1, MXRA8, MROH6, PRSS1, ANXA8, SLC6A14, FOLH1, TRIM54, HCN4, NECTIN4, RXRG, AHNAK2, ASB11, KCNN4, EPHX1, ECM1, ASPHD1, TMEM79, LRP4, NT5C1A, KRT19, PLEKHN1, TRPC5, ITGA3, TMEM92, PLCD3, PSG1, KRT27, CLDN2, EFNB3, PTGFRN, FXYD3, NRCAM, KLHDC8A

Column: pcbi.1005633.s012.xlsx-Table_S10-Unnamed_114
Caption: There are 82 stage III samples (Table 1), from which 82 sDNBs were identified (**S10 Table**)  The genes of sDNB of every sample in stage III for THCA.(XLSX)  Click here for additional data file
Genes (57): NECTIN4, SAA1, VGLL1, CCL17, OXTR, PROS1, PCNX2, RASGRF1, GGCT, EPHB3, CD320, LCN6, TMEM255A, KLK7, AMIGO2, HPCAL4, OR4D10, IL37, AHNAK2, PLA2G2E, EPHA10, OR4D6, ABCA12, FGF19, SPOCD1, MMP11, ZCCHC12, SSBP2, ETV4, S100A2, CBLN1, B3GNT6, ERN2, CD164L2, PSG8, C11orf86, TMPRSS4, SPP1, NKAIN4, PLPP4, PDZK1IP1, TMT1B, ULBP2, RNASE11, EN1, MUC21, IQSEC3, SERPINB2, GOLT1A, QSOX1, COL11A1, PCSK9, SERPINB7, UNC5B, CDC42EP3, SYT12, KRT15

Column: pcbi.1005633.s012.xlsx-Table_S10-Unnamed_115
Caption: There are 82 stage III samples (Table 1), from which 82 sDNBs were identified (**S10 Table**)  The genes of sDNB of every sample in stage III for THCA.(XLSX)  Click here for additional data file
Genes (52): GAP43, RTL4, KRT17, LGALS3, TACSTD2, TINCR, AHNAK2, TMEM59L, ORAI2, FSTL4, LRP4, ENTPD2, FOLH1, GRHL3, APLP1, NOD1, HORMAD1, PDZD7, CSF2, HOXD1, SERPINA1, MEX3A, GALNT5, NECTIN4, SYTL5, TMEM40, DTX4, ITGA3, ASPHD1, PLCD3, GJB3, ABCA12, CA7, SFTPA2, WNT7A, MMP13, DMBX1, CD164L2, INAVA, ETV4, PSG2, SIGLEC15, LAMB3, CD1A, CDK5RAP2, B3GNT3, IGFBP6, LRATD1, SLITRK6, ITGB4, HYAL4, MBOAT2

Column: pcbi.1005633.s012.xlsx-Table_S10-Unnamed_116
Caption: There are 82 stage III samples (Table 1), from which 82 sDNBs were identified (**S10 Table**)  The genes of sDNB of every sample in stage III for THCA.(XLSX)  Click here for additional data file
Genes (53): PRSS35, SLIT1, TMEM59L, LRATD1, LY6G6C, MMP14, NTM, SYTL5, DPP4, SERPINA1, BAIAP3, CRLF1, EPHX3, AZU1, SLC18A3, OR4D10, PDE4C, PLCD3, DMBX1, ARMCX3, CLDN16, ALK, COL10A1, CXCL17, CATSPER1, LAMB3, LEMD1, SLC7A4, ASPHD1, RXRG, S100A2, PASK, IL36G, DNAH3, PADI1, HPCAL4, ICAM5, TLDC2, MACC1, CD55, CACNG4, LCN6, SFTPB, EPHA10, TMC3, CFTR, ITGA3, CTSC, KRT15, GALNT7, PTGER1, ADCY8, SH3TC2

Column: pcbi.1005633.s012.xlsx-Table_S10-Unnamed_117
Caption: There are 82 stage III samples (Table 1), from which 82 sDNBs were identified (**S10 Table**)  The genes of sDNB of every sample in stage III for THCA.(XLSX)  Click here for additional data file
Genes (55): SERPINA1, CAPN8, MUC21, TMEM100, PDZK1IP1, ALDH3B2, TMT1B, CST6, EPHB3, CEACAM6, MYF5, EREG, RPH3A, SYT12, DPP4, HCN4, DRP2, IGFL2, C9orf152, CYP2S1, BNC1, MATN3, OLAH, SLIT1, DMBX1, RDH5, GRIA2, CDH6, CHI3L1, IL36RN, KRT6A, CHAT, RIPPLY1, LAD1, SFTPA1, SPOCK2, DMBT1, GOLT1A, COL1A1, LY6G6C, DHDH, TENM1, TM4SF4, NYAP2, ADAM12, ALOX15B, XPR1, RSPO1, IVL, PCSK1N, TMEM215, STMN2, LAMP3, TMEM278, NECTIN1

Column: pcbi.1005633.s012.xlsx-Table_S10-Unnamed_118
Caption: There are 82 stage III samples (Table 1), from which 82 sDNBs were identified (**S10 Table**)  The genes of sDNB of every sample in stage III for THCA.(XLSX)  Click here for additional data file
Genes (53): PAX2, TMEM130, CSF2, FRMD5, PRR15, ELFN2, PDE5A, KCNQ3, VTCN1, RFLNB, SPRR2D, QPCT, SPRR1B, KLK5, FUT2, RTL4, ZCCHC12, GPR85, KLHDC8A, AHNAK2, CEACAM6, TEX11, ALDH3B1, SLPI, DCHS2, DSC3, EPHA10, STAC, SFTPB, MTCL3, CGB5, GLDN, AUTS2, STRA6, TMEM92, OR7A5, DSG3, TAS1R1, KLK7, SLC6A20, TACSTD2, PSG9, POSTN, CLU, LCN2, SCEL, IL1RAP, EVPL, ZFYVE19, TMPRSS6, GRB7, PLA2G2E, DOK7

Column: pcbi.1005633.s012.xlsx-Table_S10-Unnamed_119
Caption: There are 82 stage III samples (Table 1), from which 82 sDNBs were identified (**S10 Table**)  The genes of sDNB of every sample in stage III for THCA.(XLSX)  Click here for additional data file
Genes (53): SCEL, PSG4, PRSS1, CXorf49B, DMBX1, TRIM29, SLC18A3, BEAN1, PLA2G10, LCN2, CITED1, TGFBR1, DMD, SERPINA1, PKIB, KRTAP2-1, SACK1A, ACBD7, PROS1, GJB4, ABCC11, ESPN, CHMP1B, LAD1, CELF4, GNLY, SYTL5, EPHX3, GPD1, MAMLD1, C10orf67, ADORA1, GGCT, PPFIA4, CDH4, ADAMTS14, PSG8, PCDHB5, GRHL3, AGR2, SLC7A4, B3GNT3, REN, BAIAP3, PRSS3, KLK13, FXYD3, KCNQ3, RETN, SRCIN1, VAT1L, ACTN2, CYP2S1

Column: pcbi.1005633.s012.xlsx-Table_S10-Unnamed_120
Caption: There are 82 stage III samples (Table 1), from which 82 sDNBs were identified (**S10 Table**)  The genes of sDNB of every sample in stage III for THCA.(XLSX)  Click here for additional data file
Genes (50): PRR15, KRT15, CTXN1, GALNT7, PDLIM4, COL21A1, DCSTAMP, COL10A1, NECTIN4, SPANXA2, ADCY8, HOXD1, CLDN10, CACNG6, NT5C1A, RNF183, INAVA, CPNE4, DUSP9, IVL, DMBX1, MUC1, MFAP2, GCSAML, STRA6, HCAR2, ADRB3, HSD17B2, FAM171B, C1QL1, LIPH, TMEM40, ULBP2, EPS8, PCDHA7, CDKN2B, RDH5, BNC1, ADGRL3, NGEF, PRSS1, ABCA12, SPRR1B, FAM178B, GALE, PCDHA1, FAM20C, ETV4, CPXCR1, RASGRF1

Column: pcbi.1005633.s012.xlsx-Table_S10-Unnamed_121
Caption: There are 82 stage III samples (Table 1), from which 82 sDNBs were identified (**S10 Table**)  The genes of sDNB of every sample in stage III for THCA.(XLSX)  Click here for additional data file
Genes (51): B3GNT3, NGEF, CEACAM8, CST5, SFTPB, PDZK1IP1, GABBR2, C19orf33, TMPRSS4, ROS1, GDNF, PHACTR3, FAXC, MAMLD1, SMIM24, HPCAL4, PRELID3A, CST6, IGFL2, SYT12, PSG8, REN, SLC34A2, SPOCK1, CSMD2, CLDN2, TMEM79, ADGRB3, COL13A1, OLAH, FAP, ENTPD8, STRA6, SDC1, PPP1R1B, MMP13, NGB, TMPRSS6, IVL, PTPRE, RAET1E, FIBCD1, NPW, CHST6, SRPX2, TMEM145, KCNJ2, NRCAM, TGFBR1, BAIAP3, COL10A1

Column: pcbi.1005633.s012.xlsx-Table_S10-Unnamed_122
Caption: There are 82 stage III samples (Table 1), from which 82 sDNBs were identified (**S10 Table**)  The genes of sDNB of every sample in stage III for THCA.(XLSX)  Click here for additional data file
Genes (48): RHBDL2, PDZK1IP1, CEACAM6, KCNJ2, RP1, PTPRU, NRP2, KLHDC8A, ADGRF4, DEFA1B, COL10A1, B4GALT6, CDH13, BAIAP3, CST6, NECTIN4, MRGPRX3, PLCD3, KLK11, SFTPA1, SLC18A3, ITGA2, TMEM184A, GOLT1A, CCL13, TINCR, ALK, FN1, KRT16, ITGB4, SERPINB2, ADAMTS9, HPCAL4, PRSS1, OR4D10, ADCY8, DSC2, RNASE11, TMEM100, GRHL3, TMT1B, QPCT, KCP, CXCL5, SYT12, ABTB2, ULBP2, IGFBP6

Column: pcbi.1005633.s012.xlsx-Table_S10-Unnamed_123
Caption: There are 82 stage III samples (Table 1), from which 82 sDNBs were identified (**S10 Table**)  The genes of sDNB of every sample in stage III for THCA.(XLSX)  Click here for additional data file
Genes (51): MCEMP1, PLPPR3, OR4D10, SLC34A2, OR9A4, SMR3B, SLC6A14, AMIGO2, ABCC11, PTGER1, DHDH, SFTPB, FNDC4, STMN2, ZCCHC12, KLC3, KLHDC8A, IGFL2, B3GNT3, CTXN1, KLK11, KLK6, HCN4, DISP3, CPA3, VSNL1, LAMB3, CLDN10, KRT15, TRIM54, SLITRK4, STRA6, PSG1, GJB4, TMEM278, EPHA10, IL17RD, TMEM132D, GJB3, S100A8, SPAG11B, PRR15, MGAT3, CATSPER1, PRMT8, ERICH3, MISP, CLDN16, C1QTNF12, TIMP1, PSG4

Column: pcbi.1005633.s012.xlsx-Table_S10-Unnamed_124
Caption: There are 82 stage III samples (Table 1), from which 82 sDNBs were identified (**S10 Table**)  The genes of sDNB of every sample in stage III for THCA.(XLSX)  Click here for additional data file
Genes (55): PRR32, FGL1, SEMA3F, LRP4, SERPINB5, HOXA11, BNC1, CXCL14, RNF183, C2CD4A, MGAT3, ESPN, BRINP2, NECTIN4, NAPSA, LCE1E, SCEL, AGR2, BMPER, KRT6C, CBLN1, TGM1, LRATD1, KLK10, CST6, GDF5, B3GNT3, ECM1, MAMLD1, TGFA, KLK6, TMEM215, KCNQ3, IGFL3, SERPINA1, DCSTAMP, SPINT1, REN, CRYAA, ADAMTSL4, DPP4, PROS1, OR4D10, EPHA10, CD177, ADCY8, PCDHGC5, TMEM92, GRHL3, EMILIN2, ADAMTS16, KLHDC8A, ERICH5, CRYBG2, RASD2

Column: pcbi.1005633.s012.xlsx-Table_S10-Unnamed_125
Caption: There are 82 stage III samples (Table 1), from which 82 sDNBs were identified (**S10 Table**)  The genes of sDNB of every sample in stage III for THCA.(XLSX)  Click here for additional data file
Genes (53): LAD1, INSM2, TRPC5, AHNAK2, CLEC18A, UPK2, PSG6, MS4A15, HCAR3, QPCT, DSC3, DMBX1, LUM, PPP1R1B, NQO1, MET, UGT1A1, LIPH, TGFA, B3GNT3, ADGRF4, PCDHA6, CTSC, SYTL5, CD164L2, MAMLD1, TMEM200A, DPP4, KCNQ3, RAB34, GAP43, DCSTAMP, POSTN, CSF2, LRATD1, EPHA10, GJB3, PDLIM4, SRPX2, DSG3, TMEM184A, IL31RA, PRR15, SCEL, GALE, IBSP, DMD, ADM, STAC2, AMTN, PCNX2, NECTIN4, CPNE4

Column: pcbi.1005633.s012.xlsx-Table_S10-Unnamed_126
Caption: There are 82 stage III samples (Table 1), from which 82 sDNBs were identified (**S10 Table**)  The genes of sDNB of every sample in stage III for THCA.(XLSX)  Click here for additional data file
Genes (50): TENM1, PTCHD4, LIPH, RXRG, RP1, MXRA8, RAB3B, PLPPR3, SYTL5, CLDN10, OLAH, ALOX15B, RTL4, LEMD1, DHDH, LAD1, MCEMP1, ITGA3, ZMAT3, FUT3, SOX11, HPCAL4, FRMD5, KLK7, SLC18A3, PIP5KL1, SFTPB, ESPN, PLCD3, KRT75, UBE2QL1, GAP43, HORMAD1, PLEKHN1, FAM178B, SLIT1, STRA6, BAIAP3, TRIM29, SPTBN2, MMP13, GRHL3, GABRA6, DMBX1, DCSTAMP, SLC6A14, C2CD4A, RYR1, TRPC5, P4HA2

Column: pcbi.1005633.s012.xlsx-Table_S10-Unnamed_127
Caption: There are 82 stage III samples (Table 1), from which 82 sDNBs were identified (**S10 Table**)  The genes of sDNB of every sample in stage III for THCA.(XLSX)  Click here for additional data file
Genes (51): GLDN, CLDN2, DCSTAMP, FCRLB, GABRB2, QPCT, SAA1, TMEM145, DHRS2, PRR32, OPCML, TMPRSS4, COL3A1, APCDD1L, PLCD3, SLC30A3, LCN2, GALE, PNPLA5, PLXNA1, TACSTD2, MSMB, SERPINA7, KLHDC8A, RXRG, LAMP5, PRSS23, SLC38A3, ADCY8, DMBX1, CCNA1, TMEM130, SLC6A1, KCNJ2, SERPINB7, AZU1, GABRG3, PPP1R1B, ICAM5, SERPINA1, C2CD4A, NRP2, FOXI2, C11orf86, ADAMTS14, TMPRSS6, SPOCD1, PLEKHN1, ZCCHC12, KCNQ3, SLC34A2

Column: pcbi.1005633.s012.xlsx-Table_S10-Unnamed_128
Caption: There are 82 stage III samples (Table 1), from which 82 sDNBs were identified (**S10 Table**)  The genes of sDNB of every sample in stage III for THCA.(XLSX)  Click here for additional data file
Genes (53): ESPN, CYP2S1, PLPPR1, SLC18A3, HPCAL4, CD1A, STRA6, DAW1, SLIT1, MTCL3, RYR1, SERPINB2, RIN1, TNFSF15, CDK5RAP2, CHST6, PRR15, GAP43, RETN, ADAMTS14, COL11A1, SIGLEC6, SERPINA1, KCNQ3, RASGRF1, CALML3, PNPLA5, DPP4, ITGB4, KCNN4, CDH6, DLX4, CC2D2B, DHDH, PHYHIP, FMO5, S100A6, GABRB2, ATP1B4, RXRG, CCL17, KLK6, TUSC3, LIPH, PSG8, ABCC3, CRLF2, FN1, MDFI, INAVA, NGEF, ICAM5, TMEM215

Column: pcbi.1005633.s012.xlsx-Table_S10-Unnamed_129
Caption: There are 82 stage III samples (Table 1), from which 82 sDNBs were identified (**S10 Table**)  The genes of sDNB of every sample in stage III for THCA.(XLSX)  Click here for additional data file
Genes (53): LRATD1, KCNQ3, ALK, SAA4, CSF2, C1QTNF6, TREH, EPHB3, BPIFB1, ALDOB, KCP, ADAMTS14, TMPRSS4, CNIH3, ALDH3B2, TMEM92, GJB3, SRD5A2, BAIAP3, SRCIN1, FN1, NOSTRIN, GAP43, SLC35D3, OR4D10, SPTBN2, KCNG3, PRSS12, INSM2, TGFA, SYT12, C11orf86, PRR15, FABP3, CACNG4, LAMB3, GJB4, CLPSL1, HMGA2, PERP, SLPI, PROS1, SLC34A2, TENM1, TRIM54, GRIK3, PSG5, NECTIN4, FOXI2, CD164L2, PODNL1, HCN4, PRSS54

Column: pcbi.1005633.s012.xlsx-Table_S10-Unnamed_130
Caption: There are 82 stage III samples (Table 1), from which 82 sDNBs were identified (**S10 Table**)  The genes of sDNB of every sample in stage III for THCA.(XLSX)  Click here for additional data file
Genes (47): STRA6, TMPRSS6, HCN4, FAM25A, CDC42EP1, S100A2, TM6SF2, NECTIN4, ADORA1, EPHX3, SLC12A5, SERPINA1, SACK1A, SRCIN1, MAMLD1, SLC35F2, IL37, RP1, EVA1A, EPHB3, LIPH, KCNQ3, SAA2, B3GNT7, FUT3, TENM1, DCSTAMP, PRR15, KRT78, TMT1B, IBSP, KLK7, RHOV, CCN6, PCSK1N, PPP1R1B, CRLF2, MAP7D2, MROH6, ITIH2, GALNT5, CXCL17, HMGA2, CITED1, SYT12, GPSM2, KIAA1549L

Column: pcbi.1005633.s012.xlsx-Table_S10-Unnamed_131
Caption: There are 82 stage III samples (Table 1), from which 82 sDNBs were identified (**S10 Table**)  The genes of sDNB of every sample in stage III for THCA.(XLSX)  Click here for additional data file
Genes (51): GOLT1A, PCDHGC5, KLHDC8A, SRPX2, MFAP2, GABRB2, GPR37, NAPSA, PSG1, HACD1, PROS1, RETN, PPP1R1B, SIGLEC6, PRB2, FGF20, SLC18A3, NECTIN4, DHDH, XDH, SERPINA1, SRCIN1, CDSN, C1QL1, OR4D10, TMPRSS4, XPR1, SLPI, SLC25A38, DSC3, MYPN, GDF15, LAMB3, KRT17, KCNQ3, LIPH, CKLF, KLK6, SPRR1B, IGLON5, ERICH3, PNPLA5, B3GNT3, C1QTNF12, MYRF, TMEM130, HES2, PLA2G2E, CST2, SERPINB7, LCN2

Column: pcbi.1005633.s012.xlsx-Table_S10-Unnamed_132
Caption: There are 82 stage III samples (Table 1), from which 82 sDNBs were identified (**S10 Table**)  The genes of sDNB of every sample in stage III for THCA.(XLSX)  Click here for additional data file
Genes (52): UCN2, EPS8, EPOR, PBX3, FXYD3, GABRB2, RAB27B, CRLF1, SPTBN2, CLDN2, BAIAP3, LHFPL4, PRR5L, LIPH, SCEL, SLPI, ITGA3, PPP1R1B, STRA6, TMEM92, IL1RAP, DCSTAMP, SGK2, ITGA2, SPINT1, VTCN1, SACK1A, IGF2, MMP3, DRAXIN, LRATD1, NTM, PNPLA5, OR4D10, SPOCD1, NAPSA, CTXN1, LEMD1, QSOX1, CELF4, PSG3, ASPHD1, OLAH, TMPRSS4, GJB4, VGLL1, KLK6, SRCIN1, MMP11, CCNA1, GOLT1A, CST5

Column: pcbi.1005633.s012.xlsx-Table_S10-Unnamed_133
Caption: There are 82 stage III samples (Table 1), from which 82 sDNBs were identified (**S10 Table**)  The genes of sDNB of every sample in stage III for THCA.(XLSX)  Click here for additional data file
Genes (48): CRLF2, SFTA2, ST6GALNAC5, DCSTAMP, HAPLN1, CRH, PLEKHN1, MDFI, TMEM92, ICAM5, GABRB2, CAPN8, CDKN2B, AGR2, GLT1D1, SPECC1, TMT1B, STMN2, MFGE8, LYPD1, RXRG, COMP, KRT222, GGT6, FAM178B, CTSC, PSG5, RSPH9, RTL4, ITGA2, KCP, FUT9, CTXN1, LPAR5, INAVA, TRPC5, C6orf15, SEMA3F, ALDH3B2, MYBPC2, ADGRE3, LCE1E, FN1, GJB3, SHROOM4, MROH6, RETN, GRHL3

Column: pcbi.1005633.s012.xlsx-Table_S10-Unnamed_134
Caption: There are 82 stage III samples (Table 1), from which 82 sDNBs were identified (**S10 Table**)  The genes of sDNB of every sample in stage III for THCA.(XLSX)  Click here for additional data file
Genes (48): ESPN, CRYBG2, TMT1B, TMPRSS6, ZCCHC12, FAXC, SLC22A6, CCN6, KRT6A, MS4A2, AHNAK2, CDH6, KLHDC8A, SPTBN2, SLC35F2, ACTBL2, CYP2S1, SPRR1B, C1QL1, MMP11, AWAT2, MPZL2, DPP4, KLK7, TMEM79, ADRA2C, GRM5, KCNN4, COL13A1, CLDN10, KRT19, DMBX1, KLK6, PRSS1, INMT, GALNT5, COL11A1, CHAT, MET, MAL, PROS1, REN, TMEM92, GOLT1A, SLC34A2, CBR3, INAVA, ADAM12
